Source: Rummagene, which extracts columns of genes from supplementary tables. Genes are given as human symbols even where the study used another organism, and not in the table's order.

Genes (685): AATF, ABL1, ACACA, ACTA1, ACTB, ACTG1, ACTN1, ACTR1B, ACTR6, ADGRA2, ADGRB2, ADIPOR2, AGO2, AGO4, AIMP2, AIRE, AKAP9, AKT1, ALAS2, AMPD1, AMZ2, ANKRD1, ANXA2, APC, APLNR, APP, AR, ARF6, ARRB1, ARRB2, ASNS, ATF2, ATF3, ATF4, ATM, ATN1, ATP2A1, ATP6AP2, ATP6V1B2, ATR, ATXN1, AXIN1, BAG3, BAG6, BARD1, BCAR1, BCL2, BCL3, BCR, BHLHE41, BMPR1B, BOC, BPTF, BRCA1, BRD7, BTK, BTRC, CACNG6, CALM1, CALML6, CAP1, CARM1, CASP8, CAV1, CBL, CBX5, CCAR2, CCDC85B, CCNB1, CCND1, CCNDBP1, CCT5, CD2BP2, CD320, CD8B, CDC123, CDC37, CDC42, CDC5L, CDH1, CDK1, CDK2AP2, CDK4, CDK5, CDK7, CDK9, CDKN1A, CDKN2A, CEBPA, CEBPB, CENPN, CEP250, CFLAR, CHAF1A, CHD3, CHD4, CHEK1, CHM, CHRNA4, CHUK, CIDEC, CKAP5, CKM, CLDN5, CLN5, CLNS1A, CLTA, CLTC, CMTM8, COL2A1, COMMD3, COMP, COPS5, COPS6, COX17, COX7A2, CREB1, CREBBP, CRELD1, CRK, CSK, CSN3, CSNK2A1, CSNK2A2, CSNK2B, CTDSP2, CTNNB1, CUL4A, CYTH2, CYTH4, DAB2, DAD1, DAXX, DAZAP2, DCAF7, DCTN1, DDB1, DDX17, DDX18, DDX20, DERA, DHX30, DHX9, DISC1, DLG4, DNAH2, DNM2, DNMT1, DOK3, DUX3, DUX4, DUX5, DVL2, DYNC1H1, DYNLL1, E2F1, EEF1A1, EEF1D, EEF1G, EFNB1, EFR3A, EGFR, EIF1B, EIF6, ENOPH1, EP300, EPAS1, EPB41, ERBB2, ERBB4, ESPN, ESR1, ESR2, ETS1, EXOSC1, EZR, FADD, FAM110B, FANCA, FAS, FASLG, FBXL20, FGD5, FGG, FHL2, FLNA, FLNB, FMNL3, FN1, FNBP1, FOLR1, FOS, FOXO3, FOXRED1, FRAT2, FRG2B, FTSJ1, FUS, FYN, GAB2, GABARAP, GABARAPL2, GADD45G, GAGE12B, GAGE12C, GAGE12J, GAGE4, GAPDH, GCAT, GH1, GIT1, GK5, GMDS, GNG10, GRB10, GRB2, GRIK4, GRK2, GRM3, GSK3B, GSTK1, GTF2B, GTF2E2, GTF2F1, GTF2F2, H2AX, H2AZ1, H3-3A, H3C1, H3C6, H4C1, H4C16, HBG1, HDAC1, HDAC2, HDAC3, HDAC4, HDAC5, HDAC6, HDAC7, HELZ2, HFE, HGS, HIF1A, HJV, HMGA1, HMGB1, HNRNPA1, HNRNPA2B1, HNRNPL, HNRNPM, HPDL, HRAS, HSP90AA1, HSP90AB1, HSPA1A, HSPA4, HSPA5, HSPA8, HSPB1, HSPB7, HTT, IDS, IFI44L, IGF1R, IGFL3, IKBKB, IKBKE, IKBKG, IL13RA1, IL17B, ILK, INF2, ING1, INSR, IQGAP1, IRF5, IRS1, IRS2, ITCH, ITGB1, ITGB3, JAK1, JAK2, JAK3, JSRP1, JUN, JUND, KAT2A, KAT2B, KAT5, KDR, KHDRBS1, KIF1A, KIR2DL3, KIT, KLHL21, KLK4, KMT2A, KPNA2, KRT18, LCK, LMNA, LPIN2, LRIF1, LRRC8A, LYN, MAGEA10, MAGED1, MAP2K1, MAP3K14, MAP3K5, MAP3K7, MAPK1, MAPK14, MAPK3, MAPK8, MAPRE1, MAPT, MAX, MB, MCC, MCM2, MCM3, MCM5, MCM6, MCM7, MDM2, MDM4, MED1, MEN1, MEPE, MET, MFAP2, MGMT, MKKS, MLH1, MOB4, MRFAP1L1, MRPL14, MRPL53, MRPS11, MRPS30, MT1G, MT2A, MTO1, MYB, MYBPC1, MYBPC2, MYBPH, MYC, MYH11, MYH6, MYH7, MYH9, MYL2, MYOCD, MYOD1, MYOM1, MYOZ1, NBL1, NCK1, NCOA1, NCOA2, NCOA3, NCOA6, NCOR1, NCOR2, NDRG1, NEDD4, NEDD8, NEK6, NFE2, NFKB1, NFKB2, NFKBIA, NFKBIB, NFKBIE, NIPBL, NOP16, NOTCH1, NPHP1, NPM1, NR0B2, NR1H2, NR1H3, NR3C1, NR4A1, NRIP1, NSMCE2, NUCLEOLIN, ODF4, OR4F17, PABPC1, PAK1, PAK2, PAMR1, PANX3, PARP1, PARVG, PCBP1, PCBP2, PCNA, PDGFRB, PDPK1, PFKFB4, PHB1, PHB2, PHIP, PHLDA3, PIK3CA, PIK3R1, PIN1, PINX1, PIP5K1C, PLA2G2A, PLCG1, PLEC, PLK1, PLXNB1, PML, PMP22, POLR2A, POP5, POU2F1, PPARA, PPARG, PPARGC1A, PPDPF, PPFIA1, PPIAL4G, PPP1CA, PPP2CA, PPP2CB, PPP2R1A, PPP2R1B, PPP2R2B, PRAMEF10, PRAMEF6, PRKAB1, PRKACA, PRKCA, PRKCB, PRKCD, PRKCE, PRKCG, PRKCZ, PRKDC, PRKN, PRMT5, PRPF40A, PRPH, PRR20C, PRSS21, PSEN1, PSMA1, PSMA3, PSMA5, PSMA6, PSMC1, PSMC2, PSMC4, PSMC5, PSMC6, PSMD13, PSMD2, PSMD4, PSMD6, PSRC1, PTK2B, PTP4A3, PTPN11, PTPN6, PTPRC, RAB1B, RAB8A, RAC1, RACK1, RAE1, RAF1, RALY, RARA, RB1, RBBP4, RBBP7, RBFOX2, RBL1, RELA, RFC4, RHOA, RIF1, RIPOR3, RNF11, RNF220, RNPS1, RORC, RPA2, RPS26, RPS27A, RPS3A, RPS6KA2, RPS6KB1, RPUSD1, RUFY4, RUNX1, RUNX2, RUVBL2, RXRA, RXRB, RYR1, S100A4, S100P, SAA2, SAMM50, SCD, SCRG1, SEPHS1, SERPINA6, SET, SETDB1, SF3A2, SFN, SFPQ, SGK1, SHC1, SIAH1, SIGLEC10, SIN3A, SIRT1, SIRT2, SIVA1, SKIL, SLC13A5, SLC25A22, SLC36A2, SLC38A10, SLC3A2, SLN, SMAD1, SMAD2, SMAD3, SMAD4, SMAD9, SMARCA4, SMARCB1, SMARCC1, SMARCE1, SMC1A, SMOX, SMURF1, SMURF2, SNRPB, SNRPD2, SNRPF, SNRPN, SNW1, SOS1, SOX11, SP1, SPAG7, SPTAN1, SQSTM1, SRC, SRF, SRRM1, SRRM2, STAT1, STAT3, STAT5A, STAT5B, STIMATE, STK24, STK38, STRAP, STRN, STRN3, STUB1, SUMO1, SUMO2, SUMO4, SUV39H1, SYK, SYNGR1, SYNPO2L, TACC1, TADA2A, TAF1, TAF9, TAL1, TBK1, TBP, TCAP, TCF3, TCP1, TERF1, TERF2, TGFB3, TGFBR1, TGFBR2, THRA, THRB, TIAM2, TLCD5, TLE1, TLE5, TM6SF2, TM9SF1, TMEM119, TMEM147, TMEM14C, TMEM209, TMEM219, TMUB1, TNFRSF14, TNFRSF1A, TNFRSF1B, TNIK, TNNC2, TNNI2, TNNT3, TNS3, TOGARAM2, TOP2A, TP53, TPCN1, TPR, TRAF6, TRAM1, TRIB1, TRIM28, TSC22D1, TSG101, TSLP, TSPY2, TUBA4A, TUBB, TUBB2B, TXN, UBA1, UBA52, UBB, UBC, UBE2D2, UBE2D3, UBE2I, UBQLN4, UCHL3, UCHL5, UNC119, UNC45A, USP17L2, USP7, UTS2B, VAV1, VCAN, VCP, VDR, VEGFA, VEZF1, VHL, VIM, WDR45, WDR72, WNT7A, XAGE1A, XIRP2, XPO1, XRCC5, XRCC6, YBX3, YWHAB, YWHAE, YWHAG, YWHAH, YWHAQ, YWHAZ, YY1, ZAP70, ZBTB16, ZMYM6, ZNF135, ZNF213, ZNF260, ZNF532, ZNF93
Column: Table_4.xlsx-Sheet2-Table_S4_The_list_of_733_candidate_genes
Caption: that the abnormality of these genes may lead to lesions of the bone tissue (**Table S4**)  Click here for additional data file

Genes (445): ABL1, ACTA1, ACTB, ACTG1, ACTN1, AGO2, AGO4, AIRE, AKAP9, AKT1, ANXA2, APC, APP, AR, ARF6, ARRB1, ARRB2, ATF2, ATF3, ATF4, ATM, ATN1, ATR, ATXN1, AXIN1, BAG6, BARD1, BCAR1, BCL2, BCL3, BCR, BMPR1B, BRCA1, BRD7, BTK, BTRC, CALM1, CARM1, CASP8, CAV1, CBL, CBX5, CCAR2, CCDC85B, CCNB1, CCND1, CCT5, CD2BP2, CDC37, CDC42, CDC5L, CDH1, CDK1, CDK4, CDK5, CDK7, CDK9, CDKN1A, CDKN2A, CEBPA, CEBPB, CFLAR, CHAF1A, CHD3, CHD4, CHEK1, CHM, CHUK, CKAP5, CLTC, COL2A1, COPS5, COPS6, CREB1, CREBBP, CRK, CSK, CSNK2A1, CSNK2A2, CSNK2B, CTNNB1, CUL4A, DAB2, DAXX, DAZAP2, DCTN1, DDB1, DDX17, DDX20, DHX9, DISC1, DLG4, DNM2, DNMT1, DVL2, DYNC1H1, DYNLL1, E2F1, EEF1A1, EEF1D, EEF1G, EGFR, EIF1B, EIF6, EP300, EPB41, ERBB2, ERBB4, ESR1, ESR2, ETS1, EZR, FADD, FANCA, FAS, FASLG, FHL2, FLNA, FN1, FOS, FOXO3, FTSJ1, FUS, FYN, GAB2, GABARAP, GABARAPL2, GADD45G, GAPDH, GH1, GIT1, GRB10, GRB2, GRK2, GSK3B, GSTK1, GTF2B, GTF2E2, GTF2F1, GTF2F2, H2AX, H3-3A, H3C1, H3C6, H4C1, H4C16, HDAC1, HDAC2, HDAC3, HDAC4, HDAC5, HDAC6, HDAC7, HGS, HIF1A, HMGA1, HMGB1, HNRNPA1, HNRNPA2B1, HNRNPL, HNRNPM, HRAS, HSP90AA1, HSP90AB1, HSPA1A, HSPA4, HSPA5, HSPA8, HSPB1, HTT, IGF1R, IKBKB, IKBKE, IKBKG, ILK, ING1, INSR, IQGAP1, IRS1, IRS2, ITCH, ITGB1, ITGB3, JAK1, JAK2, JAK3, JUN, JUND, KAT2A, KAT2B, KAT5, KDR, KHDRBS1, KIT, KMT2A, KPNA2, KRT18, LCK, LMNA, LRIF1, LYN, MAGED1, MAP2K1, MAP3K14, MAP3K5, MAP3K7, MAPK1, MAPK14, MAPK3, MAPK8, MAPRE1, MAPT, MAX, MCC, MCM2, MCM3, MCM5, MCM6, MCM7, MDM2, MDM4, MED1, MEN1, MET, MGMT, MLH1, MOB4, MYB, MYC, MYH9, MYOD1, NCK1, NCOA1, NCOA2, NCOA3, NCOA6, NCOR1, NCOR2, NDRG1, NEDD4, NEDD8, NEK6, NFKB1, NFKB2, NFKBIA, NFKBIB, NFKBIE, NOTCH1, NPM1, NR0B2, NR1H2, NR1H3, NR3C1, NR4A1, NRIP1, NUCLEOLIN, PABPC1, PAK1, PAK2, PARP1, PCBP1, PCBP2, PCNA, PDGFRB, PDPK1, PHB1, PHB2, PHLDA3, PIK3CA, PIK3R1, PIN1, PINX1, PLCG1, PLEC, PLK1, PML, POLR2A, POU2F1, PPARA, PPARG, PPARGC1A, PPP1CA, PPP2CA, PPP2CB, PPP2R1A, PPP2R1B, PPP2R2B, PRKAB1, PRKACA, PRKCA, PRKCB, PRKCD, PRKCE, PRKCG, PRKCZ, PRKDC, PRKN, PRMT5, PRPF40A, PSEN1, PSMA1, PSMA3, PSMA6, PSMC1, PSMC2, PSMC4, PSMC5, PSMC6, PSMD13, PSMD2, PSMD4, PSMD6, PTK2B, PTP4A3, PTPN11, PTPN6, PTPRC, RAC1, RACK1, RAE1, RAF1, RARA, RB1, RBBP4, RBBP7, RBL1, RELA, RHOA, RIF1, RNF11, RNPS1, RPA2, RPS27A, RPS3A, RPS6KB1, RUNX1, RUNX2, RUVBL2, RXRA, RXRB, SET, SETDB1, SF3A2, SFN, SFPQ, SGK1, SHC1, SIAH1, SIN3A, SIRT1, SIRT2, SKIL, SMAD1, SMAD2, SMAD3, SMAD4, SMAD9, SMARCA4, SMARCB1, SMARCC1, SMARCE1, SMC1A, SMURF1, SMURF2, SNRPB, SNRPD2, SNW1, SOS1, SP1, SPTAN1, SQSTM1, SRC, SRF, SRRM1, SRRM2, STAT1, STAT3, STAT5A, STAT5B, STK24, STRAP, STRN, STRN3, STUB1, SUMO1, SUMO2, SUMO4, SUV39H1, SYK, TADA2A, TAF1, TAF9, TAL1, TBK1, TBP, TCF3, TCP1, TERF1, TERF2, TGFBR1, TGFBR2, THRA, THRB, TLE1, TLE5, TNFRSF14, TNFRSF1A, TNFRSF1B, TNIK, TOP2A, TP53, TRAF6, TRIM28, TSC22D1, TSG101, TUBA4A, TUBB, TXN, UBA52, UBB, UBC, UBE2D2, UBE2D3, UBE2I, UBQLN4, UCHL5, UNC119, USP7, VAV1, VCP, VDR, VHL, VIM, XPO1, XRCC5, XRCC6, YWHAB, YWHAE, YWHAG, YWHAH, YWHAQ, YWHAZ, YY1, ZAP70, ZBTB16
Column: Table_2.XLSX-Sheet1-Table_S2_The_gene_list_of_nodes_which_degree_ranked_in_the_top_20_in_network
Caption: from the network that ranked in the top 20%, which amounted to 454 genes (**Table S2**)  Click here for additional data file

Genes (9): CREB1, DHX30, EPB41, PML, PSMA1, PTK2B, RPS6KB1, TSG101, UBE2D3
Column: fonc-09-01578.nxml--Gene
Caption: univariate Cox regression analysis was performed for each probe, and 9 probes were identified (**Table 3**)  Result of univariate Cox regression analysisDHX30EPB41PSMA1PMLTSG101UBE2D3CREB1RPS6KB1PTK2B

Paper: PMC6992559 (part 2 of 2)
